Source: Rummagene, which extracts columns of genes from supplementary tables. Genes are given as human symbols even where the study used another organism, and not in the table's order.

Genes (14): SFXN1, DUT, PDIA3, CCT3, NDRG2, ALCAM, TMPO, PDCD4, OAT, PGRMC1, IGFBP2, CARHSP1, ISYNA1, DNAJC3
Column: bb-2023-9775.nxml-Table_3-Gene

Paper: PMC10950352
